Paper: PMC4935975
Source: Rummagene, which extracts columns of genes from supplementary tables. Genes are given as human symbols even where the study used another organism, and not in the table's order.

Column: ncomms12105-s2.xlsx-WT_HA-RAD18-Unnamed_3
Caption: Supplementary Data 1AD18 Mass Spec SAINT Analysis
Genes (1153): PTPN12, ACTN1, DDX39A, ANXA5, PALM2AKAP2, ELOC, PSMB2, RANGAP1, RPL7A, AIMP2, CORO2B, POTEE, EIF1AY, SLC39A14, EIF3F, MYBBP1A, NPM1, EIF5B, CSNK2A2, XRN2, GEMIN5, RAD50, HSPH1, MRPS18A, PABPC1, ARHGEF6, LMNA, YWHAH, CHD3, DBN1, NUCLEOLIN, USP39, RAP2C, TUBA1B, KRT16, TWF1, TRIM28, MAGEA10, MRPL57, TAF15, EEF1G, SKIC8, LIMA1, SSBP1, DDX47, RPS19, MCM3, TSFM, PPIG, SART3, RSL1D1, MRTO4, EXOSC6, RPL6, EIF4E, USP9Y, TPP1, RUNDC3B, RBMXL1, MYOF, AIMP1, ATXN2L, RPL7, DDX24, CDC37, SEC13, CCNL2, LYAR, DDX3X, SRSF4, HSPB1, DHX15, SMC4, PRPF8, LYN, BAG2, EXOSC9, LUC7L2, HSPA8, COMT, FLII, CPSF6, ASCC3, MRPL44, LARP4, GTF2I, HSP90B1, H1-10, RSRC1, SUPT5H, DYNLL1, PHB2, CCDC97, HMX3, NUCKS1, DDX21, UBAP2L, RPLP1, RFC4, SF3A1, RPL35A, H2AZ1, ENO3, GANAB, NUP93, UBTF, HSPA5, HMGB2, WTAP, HMGB1, KRT2, LDHA, WDR18, HNRNPC, CTNNBL1, VAPA, H1-4, AKAP12, PCBP1, EIF4G1, HNRNPD, RPL10, RPS9, ESYT1, CPSF2, TMPO, PPP1R9B, UBE2H, DDX23, PTBP1, GNB1, SAMHD1, TUBB3, CNOT1, RPS12, FAU, NUP133, RPL13A, SLC25A5, SNAP23, EGFR, COX6B1, GNB4, DEK, AARS1, TIMM50, PPP1R18, CDK5R1, EFTUD2, KRT5, MARK3, AP3D1, ABCF1, DR1, RBM25, MCM4, TRIP10, WRN, RBM34, SF3B2, G3BP1, HRNR, DHX16, RPL38, STK26, FLNA, EIF4A1, TXN, ARPC2, MPRIP, BUD23, MEPCE, NOLC1, GNA12, GNL3, MTX2, YWHAB, TRIM21, PELP1, SHKBP1, NT5E, RPL37A, RUVBL1, CD2BP2, DDX17, PUM3, SMU1, PPM1G, PSMD12, FDFT1, RALYL, CWC27, DECR1, HNRNPH2, RBM28, CHERP, MRPS18B, IK, SRPRA, GOLGA7, CAPZA2, MME, HLA-A, SRPX, ATP6V1E1, CTNND1, GAR1, GDF15, SAE1, RCN2, RARS1, USP10, YWHAG, EEF1E1, ARGLU1, ARHGEF2, PAXBP1, TARDBP, ARMC6, KRT18, PPP4R3A, HNRNPU, DHCR7, CLTC, RBM4, SEC61A1, RPS3A, RPL14, LRRC59, IWS1, YTHDC1, LARP4B, SLC3A2, CCT5, PNISR, PDIA6, TUFM, DDX27, BABAM2, ZC3H18, DNAAF5, SRPRB, LMNB2, RALB, MCM2, MAP1B, KRT9, ITGA3, NUP153, RAP2B, WDR77, BAG6, ORC3, MYL12B, SF3A3, YWHAZ, CTPS1, NCAPG, MRPS30, KRR1, RPS28, PRPF6, RPL4, MRPS31, GTPBP4, BTN1A1, RBM3, EIF2S3, GDI1, STOML3, SLC7A5, UTRN, PSMC1, PURB, DARS1, CD9, RPS29, AIFM1, RPS24, MATR3, MYH9, SFPQ, BCAS2, HSPA4, SF3B1, ORC4, RPL23A, FLOT1, CCAR2, MELTF, ZNF326, GIT2, UMPS, PEG10, CENPL, SIPA1L1, KTN1, NIPBL, KPNB1, MMS19, LSM4, USP11, RPL21, SLC38A1, ERH, ACTB, CPSF1, CCDC137, CANX, MAGED2, CPM, AHNAK, SIPA1, PDIA4, AP2B1, ERBIN, TPBG, LARP1, COIL, PURA, PRPF31, MRPS7, MYO3B, RPL17, SET, CFAP20, SIN3A, TOX4, TRIM25, MDN1, MYO1B, SEC61B, SURF4, TIMM44, RBBP4, SLC39A7, TOE1, EIF5, IARS1, LRRC8C, H3C7, STEEP1, GBF1, AFAP1, CAPRIN1, NDUFA5, EIF4G2, GNAQ, PPP1CC, EIF3C, CBX3, SCD, SMN2, CAV1, ACOT9, CKAP5, RPL29, EIF3K, STOM, ANXA2, HERC1, C1QBP, ACTBL2, STOML2, IMPDH2, STK3, RPAP3, RPL27A, SART1, SND1, CHTOP, CDH2, LMNB1, SQSTM1, NOP56, LUC7L, UBE2O, RBX1, PDCD4, SRRM1, YLPM1, RALY, PPP1CB, SF3A2, DRG1, KARS1, PSMA6, PCNA, H2AC4, POLR2E, ENO1, CIAO2B, PDIA3, RPLP0, PCM1, HDGF, SLC4A7, VMP1, LEO1, KPNA2, PGK1, RPL8, RHOA, ARCN1, EHD2, SNTB2, LSM3, FTSJ3, H1-5, SNRPA, ZC3HAV1, NDUFS3, NACA, TRAP1, SRSF3, TRA2B, NOL7, RPS11, MRPS14, NCAPD2, HDAC1, PPP1CA, MAP7D1, UBR5, NONO, SMC1A, PKP4, PRPF40A, CCDC59, SON, LSM2, SRSF9, AP2M1, SSRP1, MRPL1, RSRC2, RPS20, RBM39, CHD4, SRRM2, HNRNPLL, KHDRBS1, XRCC6, EIF2B2, RTN4, COPB1, PAF1, RPS15, PQBP1, PSMA5, RAB1A, FUS, CACTIN, EIF3G, PDHB, SDCBP, NRBP1, PGBD4, ANKRD17, PSMC4, PPHLN1, NAP1L1, CHD1, CLIC1, TNPO1, BRIX1, MYO6, GNAS, PCBP2, CWC22, SLC1A4, EPHB2, RRP1, P3H1, ATP1B3, TUBB, WDR11, SRSF2, RFC3, KPNA4, PARP1, RPF2, HNRNPF, HDAC2, EPHA2, SNRPB, MBD3, AXL, EIF3I, SIPA1L3, TUBA1C, RPL15, UCHL1, EIF2S1, MYL6, EIF3H, BRD3, HNRNPL, DDB1, KLHL8, HUWE1, RRS1, PRDX1, ATP6V1A, RPS13, TOP2A, TPM3, PTBP2, DLG1, ARHGEF7, GNAI2, RPL27, HNRNPA0, MOV10, HNRNPR, DNAJB6, ZFR, RCC2, RPN1, ALYREF, ACTN2, NDUFA9, CUL3, RPS2, SENP3, MAGOH, SRSF7, IDH3A, RPS7, CORO1C, NAA38, GNAI3, LRRC47, WASHC5, AP3B1, TRIP12, RO60, SAFB2, MFAP1, CCT4, CLASRP, TUBB4B, IGF2BP1, CDK1, PTMA, KPNA7, GNAI1, LRPPRC, MCM6, SEPTIN2, PPP1R12A, ZNF428, COPG1, ATXN2, PPP2R1A, ADGRV1, UBE2Z, DHX30, RPS14, SNRNP70, STRAP, DOCK6, EXOSC2, RBM12B, TCP1, HNRNPH3, NSUN2, NOC4L, POLR1E, RPS27, RFC5, OLA1, RBM14, ZDHHC5, PFKL, TDRD12, RBM8A, NOC2L, TUBA1A, DNAJA2, RPL34, HNRNPM, ACTC1, OSTC, PPP1R10, EIF2S2, MARCKS, FLOT2, ELAVL1, VCP, SRSF1, PRKCSH, PRP4K, RPL13, PHGDH, HNRNPA1, CSDE1, PPIA, EIF3M, DSG2, CTSB, RPS16, SF3B4, MYEF2, NRDC, AFF4, PLCB3, MRPS22, PNN, MAP4, PSMC2, TCOF1, PSAT1, ABCF3, GNA13, BASP1, ORC2, DNTTIP2, AHCYL1, SREK1, CD151, RPS26, GSN, KRT14, DRG2, ZCCHC3, XRCC5, CFDP1, LIN28B, RACK1, RPS17, HADHA, HM13, P4HB, EP400, RPL30, IGF2BP2, LIN7C, NOP16, ASNS, EIF6, UPF1, ANP32B, EIF4G3, CAVIN1, NDUFS8, NASP, ZRANB2, EIF3D, EEF1B2, SLC1A5, TUBB6, COPB2, MRPL34, CDCP1, RPS10, MCM7, SUPT16H, ACTA1, GNL1, SNRNP200, SMG9, NOP2, C19orf53, VIM, PSMD11, HSD17B10, EIF1AX, ARHGEF1, HLA-B, RUVBL2, ECT2, YES1, TBC1D15, COPS3, MSN, VCPIP1, GTF2F1, MRPS27, WBP11, PRKAR2A, RPN2, COPS4, RPSA, RBMX, SNU13, CTNNA1, LAS1L, RPS8, GART, PSMA3, MAPRE2, H2BC12, DLST, CD47, MSH2, GNG12, CD44, MAP2K3, PSMB4, HMGA1, EIF3B, CDC5L, TRA2A, AHSG, ANPEP, PPP2R5C, RAC1, KRT77, RANBP2, PPIH, RPS18, PSMA7, RPL24, XPO1, SRP9, THRAP3, NDUFS1, CSNK2B, ITGB1, RPS5, RPS6, CALU, STIP1, GRWD1, ACTR2, CCT6A, U2AF2, GPATCH1, RFC2, EIF2AK2, UBR4, PRPF3, CAND1, NUMA1, U2SURP, SNRPA1, NOP58, LRCH3, NMT2, CSNK2A1, CDKN2A, HSPD1, ALB, SREK1IP1, ANP32E, EEF1A1, IQGAP1, EZR, ACSL3, RPL23, TUBA4B, BAZ1B, PTCD3, ATP5F1A, CEP350, DHFR, HNRNPA2B1, SRSF5, DDOST, STRBP, YBX3, NDUFA8, NEXN, SPTAN1, DKC1, ARPC4, SYNPO, PDCD5, EIF3E, UNC45A, RPS4X, SNRNP27, G3BP2, ARPC1B, PRKDC, POLR2B, SRP14, GUF1, TECR, AQR, RPS23, PABPC4, TUBA4A, HSP90AA1, DYNC1H1, RP2, SAP30BP, ARPC3, CORO1B, SLC38A2, HNRNPH1, SRP54, SERBP1, CTAG1A, MAGEA4, HACD3, UBE2A, DDX46, SRSF10, BSG, SCAF4, SLIRP, RALA, BOP1, BZW1, RTF1, OXSR1, LMO7, NOL9, SRPK1, ST13, FARSA, FAM91A1, CDC73, RPL18, MARCKSL1, COPA, STAU2, RELL1, MRPL41, RPL3, COPZ1, RPL36, AP3M1, ZW10, PPP1R9A, CDK11B, PRPF38A, CCT2, EEF1D, MYH10, PSMB6, SYNCRIP, GPATCH8, PBXIP1, MTHFD2, RPL36A, UBA52, RPA3, CBX1, USP16, PDS5A, POLR2C, NAP1L4, KRT1, NPM3, RPL9, RPL28, IPO7, ECPAS, PPP2CA, LUC7L3, AGAP3, SUMF2, SPTBN1, RPS21, RBM42, EPRS1, RBM15, NUDT21, BCLAF1, CTTN, EIF1AD, FYTTD1, GLS, SMARCAD1, ABCF2, SAFB, SNRPF, SLC16A1, PLP2, YBX1, SRGAP2, GET4, EFHD2, ANP32A, RAN, TSR1, CUL4A, EEF2, FXR1, AP3S1, C1orf35, CEP170, CALR, DDX5, YWHAQ, KIF21B, DCAF7, BANF1, ENTPD1, FMR1, SVIL, C4A, WASHC4, NAT10, PKM, ACTR3, RPS27A, BUD13, EIF3A, SNRPD2, POLR1C, NMNAT1, GLIPR2, ARF4, RPL11, SRRT, DDX41, EIF3J, HNRNPA3, CSE1L, PFN1, ARL6IP4, HNRNPUL2, HSPA1B, RPL18A, SRP68, TEX10, SRP72, RPL31, GCN1, THOC2, CTNNB1, RPL10A, MRPS25, RPL32, RPL26, ATP1A1, ASPH, FLNC, MAP2K2, ZC3H11A, DRAP1, CALM3, FXR2, RPL35, NIFK, H2BC11, SUB1, PSMA4, MEAK7, PUF60, SNRPD1, PLEC, RPL39, VKORC1, CDC42, IFIH1, KRAS, VARS1, PRPF19, SF3B3, EPB41L4B, EPB41L2, GNG5, DHX9, HSPA9, SMC2, HPX, RAB35, ZC3H4, XPO5, ABCB1, CD59, CCT7, ZC3H7B, GAPDH, IDH3B, SSB, SNRPE, IGF2BP3, RPS3, CFL1, KRT10, NOC3L, ALDH1B1, LDHB, HSP90AB1, PGRMC1, PA2G4, TFIP11, HNRNPUL1, THOC6, PLAUR, OPA1, SMARCC2, LMAN1, TNPO3, ACSL4, C11orf58, RPL22, MRPS35, YWHAE, STX4, CAD, TUBB2A, BUD31, ACIN1, MYADM, PRNP, ETFA, CHP1, ATP5F1B, BCCIP, CDK5RAP3, KRT8, TGS1, CHLSN, SRSF6, COPE, HIC2, ZNF207, DAP3, HNRNPDL, BRD2, CGN, RBBP7, SYMPK, PSMC3, EPG5, EBNA1BP2, SNRPC, ACTN4, SNRPD3, FBL, SNRNP40, NAA15, MTREX, XPOT, SLTM, HSPA1L, SPCS2, EIF4B, FIP1L1, GNB2, SLC2A3, TRIM56, RPLP2, HMGA2, PSMB3, CPSF3, LGALS1, RAP1B, SRSF11, UBE2B, SFSWAP, LARS1, RRAS, PWP1, UBA2, NKAP, IFIT5, INA, RPL19, MSH6, PPP1R7, UTP18, ARPC1A, LAMTOR1, RCN1, PSMB1, NCBP1, RRP9, ACACA, TMOD3, ENY2, TUBB4A, VDAC2, RPS15A, UBA1, NSF, PRKACA, PTGES3, STAU1, RNPS1, DHX36, SLC2A1, MVP, CAPZA1, GTF2F2, ALDOA, SUPT4H1, RPS25, HYCC1, ILF3, BTF3, BTF3L4, KIF21A, PDAP1, MRPS9, RAB10, EIF3L, TPR, MTDH, RPL5, PTGES2, HNRNPK, NPC1, H4C14, U2AF1, PSMD10, TJP1, MRPS17, AP2A2, SCRIB, AATF, MRPS23, CAPZB, RRBP1, RP9, SAP18, MCM5, ARPC5L, DDX50, PTMS, NCBP2, HYOU1, SKP1, HSD17B12, DNAJA1, SF3B6, RPL12, CCT3, RTCB, PPP2CB, MDK, CBX5, HNRNPAB, HDGFL2, RELCH, DOCK7, SNW1, TSPYL5, ILF2, GTF3C1, CEP43, PSMC5, SMC3, MYO1C, NIP7, NEDD4, KANK2, SSR1, C12orf75, SRSF8, ABCE1, GNA11, MRPS12, EIF4A3, FASN, ATP1B1

Column: ncomms12105-s2.xlsx-Ha-RAD18_d402-445-Unnamed_3
Caption: Supplementary Data 1AD18 Mass Spec SAINT Analysis
Genes (1191): HPX, CLINT1, ZC3H13, GON7, FSCN1, RBM42, DDX39B, SEPTIN2, SKIC8, ACTN2, ARHGEF6, CTPS1, VMP1, PCBP1, SCAF4, DDX46, LARP4, SRSF5, TPM4, PPIL1, MRPS31, ATP2A2, ACAT2, LRRC59, RBM22, EIF3H, CHLSN, TOE1, VAMP7, CUTA, UBE2K, LGALS1, ENY2, MYO9B, RAB10, CPSF3, GPATCH8, SF3B4, FRYL, H2AZ1, MRPL34, RBM3, COPS8, RPS9, NSA2, RBMXL1, S100A11, EEF1A1, BLVRB, GIT1, MTAP, RPL36A, MAP1S, DNAJC8, GTF2I, CAPZA2, PYGB, THOC2, LIMA1, EIF3C, RBM28, ARHGEF7, DYNLL1, NSUN2, PSMB4, COMT, RPL39, USP14, HSP90B1, CPSF7, TECR, AQR, OXSR1, UBA1, AP2A2, WDR77, HNRNPLL, COPG1, COPB2, PSMB7, EIF4G3, RSRC1, HDGF, FYTTD1, GSN, MPHOSPH8, SNW1, EIF5A, HMGN4, TRAP1, MRTO4, MRPS26, SCD, RABGAP1, P3H1, ARPC4, TUBA4A, PTMA, HSPD1, RPL18, KRT14, RBMX, RPL3, PLAUR, POLR2A, MRPL57, RPS20, RBM25, MAP4, WARS1, CCT7, PRMT1, RPL7, CRTAP, ACTN4, SRPK2, PPP1R7, G3BP1, RPL29, CORO1C, DHCR7, MSH6, DDX39A, BRIX1, NACA, EBNA1BP2, SART1, ACO1, SRSF7, HNRNPD, MTHFD2, HNRNPA0, LSM2, AHSA1, SNRPF, IPO7, CCT3, AASDHPPT, SON, PSMD14, RPS19, C19orf53, BCAS2, CAVIN1, RPL27, MRPL41, RAC2, COX7A2, DHX36, UBE2L3, NCBP2, ZNF638, SNRPA1, RPL23, RPL15, MDN1, AP2B1, SEC23A, DPP6, SPTBN1, MRPS23, PURB, LDHB, SAMHD1, RPS24, TRA2A, HNRNPDL, RPN1, ACTBL2, RBM12B, TRA2B, RPS6, GRHPR, SREK1, CAST, RPL35, SET, ANXA1, KRT1, CALU, RPA3, NPEPPS, SFSWAP, EWSR1, NKRF, ARF3, DNAAF5, WBP11, SRP14, RPL11, SCAF11, CCDC6, CHORDC1, SLTM, TRIM21, PPP6C, PSMC6, PPP1CC, NEDD4, HNRNPH1, TUBA4B, CACTIN, PSMB3, DDX54, FUBP3, MRPS5, PPP4R3A, SREK1IP1, CDC42, GIT2, HNRNPA3, WASHC4, CBR1, GNPDA1, PCNP, EIF2B2, HRNR, TEX10, RPS21, CCT5, CEP350, NUDT21, MCM6, RPL12, SLC38A2, CWC22, SURF4, USP10, POLH, SRSF10, CLTC, GNA12, PDIA4, PAF1, TPD52, CWC27, RPS27L, DYNLT1, PDIA3, YTHDC1, PDCD5, CBX1, KRT74, RNH1, STIP1, UBE2A, TFIP11, ZC3HAV1, KRT72, DHX30, DDX5, CNPY2, PRDX3, RBM17, MCM2, EEF1B2, MRPL2, MCTS1, XRN2, DDX50, PRKDC, PAXBP1, AP3B1, MAGEA10, ANP32A, TCOF1, PRPF38A, XPO1, LIN28B, BTF3, ELAVL1, CCDC59, ENO3, PSMC2, PGRMC1, ETF1, RPS25, RTCB, PSMD1, SLC25A5, DENR, PSMC5, PSMB2, ANXA5, NAA38, LAP3, RCC2, SRP68, ACO2, ALDOA, EIF4G2, RANGAP1, PLEC, RPS12, NME1-NME2, DAP3, PPP1CB, MCM5, RPL22, ATIC, NPM1, ZNF326, SMCHD1, RP9, KRT5, RNPS1, SNRPD2, CAPN2, RPS28, RPL10A, WDR82, PHAX, ECHS1, LPL, ATP5F1B, CNP, NOP53, MRPL44, ABCF2, HSPB1, DHX9, TRIM28, RPS15A, UBA52, EEF1A2, ZC3H4, HSP90AB1, LMNB1, NAT10, KRT10, GLO1, CBX3, G3BP2, FMNL2, CTAG1A, EXOSC5, PNISR, BCLAF1, IK, ETFA, SNRPC, RPLP1, ERP29, TUT1, CCT2, CSNK2A1, DECR1, AHCY, NDUFA5, NT5E, RPS3, SLAIN2, KIF21B, PCBP2, RPL34, PGM3, SPTAN1, SRSF6, H3C7, NAA15, TIGAR, COXFA4L3, GNL3, DHX57, IGF2BP1, RPL28, ADRM1, PHB2, SRSF11, ARF4, KRT6C, CDK11B, RPL13A, DDX21, BRD3, IPO5, CAND1, SF3A2, MAGED2, PDAP1, CRK, AIMP2, TMPO, UBE2I, MYO1B, LUC7L, PPP2R1B, EIF2S3, PTGES3, RPS10, CNBP, EIF3M, HNRNPA2B1, MAP2K2, PPP2R1A, GART, KPNB1, C1orf35, CAPZB, WDR18, MYL6, MYL12B, KPNA2, SRRM2, COQ8B, TOP2A, COPA, RAB15, TPI1, IGF2BP3, MAGOH, DRAP1, CD44, VCL, NOC4L, CCT4, CSNK2A2, GEMIN5, KLHL8, FLNC, CRIP2, RPL10, MEPCE, HNRNPH3, NAMPT, POLR1C, RPL36, P4HA1, RAB11A, HNRNPR, CSTF2, RPL21, GNG12, SRSF2, CIRBP, PSME2, VAPA, ASNS, HMX3, USP5, KPNA4, DRG2, DRG1, NKAP, THOC1, IFI35, RPL7A, MYO1C, FUS, HNRNPL, CAMK2D, NOC3L, HNRNPC, UBA2, SLC16A3, FMR1, CFL1, ANPEP, EIF3F, YWHAB, CSE1L, OSTC, HNRNPH2, MRPS17, NOP58, SRSF4, SSRP1, GSTP1, SEPTIN9, TPR, ITGB1, MDH2, DDX3X, RPL35A, SMU1, UMPS, ARCN1, PPIH, CHTOP, MT2A, RCN1, RAB7A, BSG, RPS11, CD59, CAPNS1, FNBP4, SEC13, ARPC1B, SHMT2, IARS1, BZW1, GUF1, RRP12, H4C14, NQO1, RBBP7, MRPL15, AP2M1, NME1, LSM4, PTCD3, MFAP1, COPS3, MSH2, TAF15, TLN1, CPNE3, SSR1, PRKACA, HNRNPUL1, GAR1, SYMPK, ACTN1, CAP1, LSM3, CPSF2, EXOSC3, FASN, ENTPD1, RFC2, PWP1, NCKAP1, ESD, RPLP0, CHD3, DDT, HMGA1, MIF, WDR1, AHSG, TUBB4A, PHGDH, IMPDH2, FBL, CRNKL1, EIF3I, HNRNPK, HNRNPUL2, NUCLEOLIN, RRS1, PTMS, PRP4K, SAFB2, FERMT2, SRP72, RPL7L1, NPM3, SNRPD1, RBM10, PSAT1, DHX15, TNPO3, KHDRBS1, KRT2, RPL14, HMGA2, SLC2A1, CDC40, MRPL10, TIMM44, EIF1, PSMB1, TBC1D5, VCP, C1QBP, EIF4A1, IWS1, RPS2, KANK2, APEX1, HSPH1, SNRNP40, U2AF1, AKAP12, EXOSC9, RPS27A, NPLOC4, CWC15, ENO1, KRT16, POLR2E, TSN, PRKAR2A, LYAR, SAP18, HSPA4L, ELOC, RPS3A, BANF1, HSPA9, CTNNBL1, H1-5, SNRNP27, PABPC4, CAPZA1, PARK7, RRBP1, PRPF40A, H1-4, SRRM1, ILF2, RALYL, ANP32B, PSMD13, CCDC137, FXR2, MAP2K3, RAD23B, C4A, SUMF2, PDS5A, ALYREF, ANKRD31, MRPS22, GSTO1, CDK1, GDI2, RDX, DNAJA2, ACTB, PSMA4, PHF6, ST13, PPP2R5C, LTF, TUFM, HSPA8, DR1, UCHL1, BMS1, MTREX, SQSTM1, CAV1, EIF3L, CSNK2B, DBN1, GIGYF2, PPP1CA, COPE, CTBP1, SNRPE, PSMA6, FARSA, NOC2L, ARHGEF2, RARS1, HSPA1B, SUPT4H1, GCN1, VARS1, PPP1R10, TPT1, PFDN2, MARCKS, MCM3, GPATCH1, IGF2BP2, MRPS9, TDRD12, CLTA, PQBP1, TUBB2A, SNRPD3, PCNA, RSL1D1, DHX35, RPS27, RBM6, ANP32E, MDH1, UBR4, GMPS, YWHAE, PLRG1, PLCB3, SF3A1, SEC61B, TPD52L2, GNAI2, PDIA6, ALOXE3, ZRANB2, CDC5L, TSR1, ZYX, PABPN1, HSPE1, RBM39, RFC4, GNB2, NONO, EXOSC7, RPL9, POLR2I, LAS1L, YWHAZ, RPL31, NOP56, ANXA11, RCN2, ARHGDIA, STOML2, RPS7, NAP1L1, EIF3D, CLIC6, WWP2, DYNC1H1, EMG1, NASP, POP1, DOCK7, RAB2A, CLIC1, CFL2, UBE2V1, ALDH3A2, RPS8, EEF2, DDB1, SOX12, TIAL1, PRPF6, TMED2, RPS23, WDR11, EIF3K, PGAM1, ABCE1, CCNT1, PSMB6, SPR, TCP1, CPSF6, DDX42, RPL32, RPL8, EXOSC2, COTL1, NIP7, TARS1, SIN3A, HADHA, ASPH, MRPS7, TRIM25, RBM8A, TGM2, PSMC3, PPM1G, RPS13, MAP1B, MYBBP1A, CCDC97, ADAR, HDGFL2, DDX41, WDR33, NKTR, ARPC3, PTBP2, PHF5A, HSP90AA1, EIF3J, KRT9, ZCCHC8, NRBP1, BUD31, KRT79, FLII, CUL3, RPL27A, YWHAH, RPS17, DDX23, POLR2B, MOV10, SLC3A2, DEK, MAGEA4, SRP9, PHB1, RPS18, USP39, PRKCSH, AHNAK, EIF4B, PTBP1, KRT18, BAG2, HNRNPF, PSMA5, RTN4, WTAP, STK25, SRSF3, TSNAX, CHMP5, RAN, FIP1L1, EPRS1, APOBEC3C, XRCC6, HSPA4, EIF3B, PSMD11, TWF1, RPS4X, STOM, PRDX6, KPNA3, PPP1R9B, SEPTIN7, LMNA, TPM3, PRPF8, VIRMA, CARHSP1, C11orf58, RUVBL1, RPL4, TCEA1, EIF3G, RPL38, TXN, HNRNPA1, TUBB, PPIB, ASB18, HMGB1, MAP7D1, SAMD4B, PRNP, LIMS1, LUC7L3, SF3B3, FBXO17, EIF2S1, TXNDC5, MYEF2, ERH, GOT1, RPL13, CBX5, EIF5B, PRPF19, HDAC2, HINT1, SAE1, HYOU1, CDC37, NCAPG, RBM5, CPSF1, SRRT, FXR1, FLNA, CELF1, RACK1, SND1, ACOT7, GAPDH, RPS26, RPF2, ESYT1, GPI, ATP5F1A, PSMD2, CHERP, NELFCD, SNRPB2, GNAS, RPLP2, TUBB4B, ABCF3, SUB1, EFTUD2, SRP54, ACLY, RPS5, DKC1, SYNCRIP, PEBP1, PRDX5, CDKN2A, UTRN, SRSF8, RPS14, CANX, FTSJ3, HNRNPM, U2SURP, ABCF1, SF3B1, KARS1, A2M, BAIAP2, PSMB5, EIF5, ATP1A1, PPIA, SMC2, SART3, NUMA1, CHD1, ACSL3, LRRC47, RAB35, PPP1R12A, PGD, RALY, SF3B2, CAPRIN1, DARS1, EIF2S2, SERPINB6, TRIP12, TNPO1, TMOD3, PSMD3, RUVBL2, CEP43, MMS19, PRPF38B, SNRPA, NUCKS1, BCCIP, SERPINH1, ZFR, EIF4G1, ZCCHC3, YBX3, SAFB, CORO1B, YWHAQ, MTDH, YLPM1, APOBEC3F, PAFAH1B3, MRPS35, FKBP1A, DNM1L, MYH9, GRWD1, LDHA, PUF60, PPHLN1, VPS33A, LRWD1, TARDBP, NAP1L4, KRT8, DDX1, PSMA7, BRD2, YBX1, SF3A3, USP16, NIBAN2, ANXA4, SRSF9, CKAP5, KRT6A, MATR3, DDX47, XAB2, RSRC2, LRPPRC, POLR1E, HSPA5, EIF4E, NCBP1, XRCC5, PABPC1, ANXA2, SMC4, PARP2, SAP30BP, DDX17, ILF3, RBM27, SNRNP70, MAPRE1, SRI, RRP9, CUL4B, LARS1, SRSF12, RO60, RPL17, SNRNP200, PPA1, NOP2, YWHAG, HNRNPU, PRPF31, MAPRE2, ECPAS, EEF1G, PCBP3, BTF3L4, CDC73, STAU1, CCAR2, P4HB, PA2G4, CACYBP, RPL23A, HDAC1, SSBP1, STRAP, KRR1, EIF3A, BAG6, EPB41L2, CD2BP2, EIF2AK2, NOLC1, PLIN3, CALM3, KRT77, DDX24, SNRPB, FDFT1, PSMC4, PRPF3, PSMA2, RBM14, DCTN1, SF3B6, ACTR2, PDHB, RPL18A, PFN1, EIF6, RPL5, SLC39A7, PRDX1, RPL19, EIF4H, RPL26, IQGAP1, HACD3, HMGN2, FAM120A, SSB, SF3B5, PLAA, CALR, MSN, RPL37A, ELOB, ALDOC, RPS16, TAGLN2, SOD1, PCYT1A, HMGB2, POLR2C, EIF1AY, MCM7, FABP5, UGDH, H2BC12, ACTR3, RPSA, FKBP4, EIF1AX, AP3D1, NOL7, CLIC4, BCHE, DDX27, AIMP1, MRPS18A, EIF4A3, WDR70, ACTC1, TUBA1B, POR, TUBB6, THOC6, UBE2B, CCT6A, KHSRP, RBM4, ACIN1, RANBP1, PEG10, NOP16, EXOSC4, XPO5, ACSL4, VASP, TRIP10, GANAB, EIF3E, ARL6IP5, API5, H1-10, CLASRP, PPIG, PNN, FAU, SARNP, SFPQ, ATXN2L, GTPBP4, THRAP3, SERBP1, DCTN2, MVP, TUBA1C, LUC7L2, PSMD12, YES1, RPL30, ISYNA1, RTRAF, ACTR1A, ASCC3, RALA, LARP4B, RPL24, LRCH3, EEF1E1, ACTA2, NARS1, RPS15, PURA, EEF1D, SNU13, NCAPD2, GTF2F2, NUTF2, DOCK6, DDOST, ALB, TRMT1, HUWE1, CFAP20, COPZ1, STRBP, PGK1, STT3A, STMN1, SUPT5H, YARS1, SRSF1, HNRNPAB, PKM, GNB1, ARL6IP4, GSPT2, TBCB, PSPC1, ARPC2, CKB, CCT8, WASHC5, TUBB3, SRPK1, EZR, TIMM50, MYH10, RPN2, MCM4, PSMA3, SUPT16H, METAP2, ARGLU1, ZC3H18, UPF1, RPL6, LARP1, U2AF2, IDH1, MRPS14, VIM, OLA1, HPRT1, RPS29, TJP1, UTP18, BUB3, COPB1, ANXA6, NMT1, PSMC1, AARS1
